Paper: PMC9684208
Source: Rummagene, which extracts columns of genes from supplementary tables. Genes are given as human symbols even where the study used another organism, and not in the table's order.

Column: Table_6.XLSX-Sheet1-Supplementary_table_6_Interregulated_network_of_four_candidate_circRNAs_in_enrichment_analysis_results
Caption: Free Energy ≤ −30. Finally, their circRNA_miRNA_mRNA interaction regulatory network was constructed (Figure 3; **Supplementary Table 6**)  Click here for additional data file
Genes (146): ABCA3, AGK, AGPAT1, ALDH3A2, ALG1, ALOX15, AQP7, ARRDC3, ATXN7L1, AZGP1, BMP7, CCL5, CCND3, CD34, CD4, CD47, CD6, CDA, CDK19, CDR2, CIDEA, CLOCK, CMIP, CRABP2, CREB3L3, CSF1, CTSS, CX3CR1, CYP2S1, CYP3A5, CYP4F2, DGKD, DLL4, E2F2, EHD1, EHD2, EHD3, ELOVL6, ELOVL7, EMP1, ENDOG, ERBB2, FA2H, FADS2, FGF5, FITM2, FLOT2, FOSL1, FOXP4, FUNDC2, FXR2, GALNT15, GPR17, HADHA, HDGF, HIF3A, HPX, HSD17B12, HTATIP2, IGF2BP1, IL10, IL34, IRF1, IVD, JAK3, KCNQ1, KDM5A, LBR, LCP1, LIPG, LY6E, MANF, MAPK8, MAT1A, MBTPS1, MECP2, MMP14, MNT, MORC2, MSN, MTHFR, MTMR3, MYCN, NAPG, NIPAL4, NR3C1, NT5E, NUDT7, ORAI3, OSBP2, PACS2, PAG1, PAK4, PDHA1, PDK4, PEX6, PEX7, PIGK, PIM1, PLCB1, PLCB2, PLEK, PLTP, PML, PNPLA1, PPARD, PPT1, PRKAA1, PSEN2, PVR, RAI1, RDH8, REEP2, RGS16, RORC, RUNX2, S100A11, S100B, S1PR1, SAG, SDC1, SEC14L2, SESN1, SGPL1, SHC1, SIDT2, SIRT2, SLC27A1, SMO, SNTB2, SPHK2, SRC, SREBF2, STARD7, TBXAS1, TCF7, TEF, TFEB, TMEM68, TOMM40, TOMM40L, TRIM72, TRPC1, TRPV3, VDR, ZNF202
